Paper: PMC10988863
Source: Rummagene, which extracts columns of genes from supplementary tables. Genes are given as human symbols even where the study used another organism, and not in the table's order.

Column: 13039_2024_676_MOESM1_ESM.xlsx-Additional_file_1-Additional_file_1_The_heterozygous_duplication_region_Xp22_33-Xp21_1_CHRX_208155-32862987_includes_128_OMIM_genes
Genes (127): RBBP7, TMSB4X, DMD, SCML1, PPP2R3B, RAI2, ARSD, MOSPD2, PNPLA4, MAGEB4, CSF2RA, NR0B1, GPM6B, IL3RA, ARSF, AMELX, MXRA5, GEMIN8, ASMT, P2RY8, FAM9B, MAGEB10, FAM9A, ASMTL, CA5B, DHRSX, PPEF1, MAGEB3, TASL, EGFL6, CNKSR2, XG, EIF1AX, YY2, VCX, ZFX, AKAP17A, PUDP, OFD1, VCX2, GRPR, ACOT9, ZBED1, SMS, MAGEB2, NLGN4X, ARSH, MAGEB6, ARHGAP6, PHKA2, ZRSR2, PDK3, PTCHD1, ATXN3L, SMPX, RPS6KA3, KLHL15, MBTPS2, RS1, VCX3B, RAB9A, STS, DDX53, ANOS1, APOO, AP1S2, FANCB, PRKX, GLRA2, WWC3, TXLNG, VEGFD, ARX, FTHL17, ARSL, TLR8, CD99, FAM9C, CDKL5, BMX, SLC25A6, MSL3, TCEANC, CRLF2, POLA1, PLCXD1, GK, MAGEB1, SCML2, SH3KBP1, ADGRG2, TAB3, MAGEB5, SHOX, HCCS, TRAPPC2, ACE2, GYG2, NHS, CLTRN, EIF2S3, MAP3K15, PRDX4, PIR, MAGEB17, GTPBP6, REPS2, MID1, PCYT1B, PIGA, FRMPD4, PRPS2, TLR7, S100G, CTPS2, SHROOM2, TBL1X, SAT1, ASB11, GPR143, PDHA1, VCX3A, CLCN4, MAGEB18, ASB9, IL1RAPL1, PHEX

Column: 13039_2024_676_MOESM1_ESM.xlsx-Additional_file_2-Additional_file_2_The_heterozygous_deletion_region_Xq27_3-Xq28_CHRX_142967192-155235154_includes_113_OMIM_genes
Genes (102): LAGE3, FUNDC2, IDS, IRAK1, IDH3G, F8, SPANXN1, IKBKG, SLITRK4, MAGEA8, SLITRK2, L1CAM, MAGEA1, F8A1, FATE1, TMEM187, CD99L2, BCAP31, OPN1MW, MTCP1, MTM1, FAM50A, GAB3, CETN2, CCNQ, GPR50, H2AB1, SPANXN3, ARHGAP4, PDZD4, MECP2, PLXNA3, MAGEA2B, PNMA6A, VBP1, EOLA1, NAA10, HMGB3, SSR4, CSAG1, DUSP9, ATP6AP1, BGN, ZNF185, PNMA5, HCFC1, SPANXN4, MAGEA4, G6PD, GABRQ, TREX2, SPANXN2, ABCD1, PRRG3, GABRE, BRCC3, OPN1LW, ATP2B3, TMEM185A, FLNA, PNMA3, GDI1, CMC4, VMA21, MAMLD1, MAGEA6, MAGEA10, LOC100533997, FMR1, RPL10, CTAG1B, RENBP, GABRA3, FAM3A, MAGEA12, TKTL1, PASD1, UBL4A, SRPK3, MAGEA2, MAGEA11, MPP1, DNASE1L1, TEX28, CTAG1A, MTMR1, PNCK, TAFAZZIN, SLC6A8, HAUS7, MAGEA9, NSDHL, MAGEA3, AVPR2, CNGA2, SLC10A3, CTAG2, DKC1, AFF2, EMD, PLXNB3, MAGEA9B
